Paper: PMC4548348
Source: Rummagene, which extracts columns of genes from supplementary tables. Genes are given as human symbols even where the study used another organism, and not in the table's order.

Column: JCTH-3-149.nxml--Target_gene_s
Caption: oncogenes or tumor suppressor genes depending on the cellular function of the target genes (**Table 2**)  Summary of oncogene- and tumor suppressor-like miRNAs involved in HBV-related HCCSTAT3Bcl-2, Cyclin D1Fut2CDKN1AIL-6TNFAIP3DNMT3ANDRG3, GALNT10 Cyclin G1, PTTG1SOX4AktHDAC2, ADAM17HPIP, mTORDNMT1mTOR, c-MetE2F1ESR1PTEN, PDCD4UnknownPTENFNDC3BSOX6Fas, E2F5p27 (kip1), PTENSMAD4RASSF1A
Genes (14): SOX4, RASSF1, ESR1, STAT3, IL6, DNMT1, DNMT3A, E2F1, FNDC3B, TNFAIP3, CDKN1A, SMAD4, SOX6, PTEN
